Source: Rummagene, which extracts columns of genes from supplementary tables. Genes are given as human symbols even where the study used another organism, and not in the table's order.

Genes (23): RPA1 TIMELESS NR4A2 ATRIP ATR TIPIN TOPBP1 RFC2 SMARCAL1 RFC3 RHNO1 RPA2 RFC5 MTA2 RFC4 RAD17 CHEK1 HUS1 UBR5 RPA3 RAD9A CLSPN RAD1
Column: 13071_2019_3792_MOESM2_ESM.xlsx-Table_S1_ATR_signaling-ATR_signaling_proteins
Caption: (ssDNA), through the binding of ATR-interacting protein (ATRIP) to RPA, that coats ssDNA structure [**2**]  Additional file 2: Table S1. ATR signaling protein codes. Table S2. DSB protein codes. Table S3. H2A codes. Table S4. HR protein codes. Table S5. NHEJ protein codes. Table S6. MMEJ protein codes. Table S7. MMR protein codes. Table S8. BER protein codes. Table S9. NER protein codes. Table S10. Direct repair protein codes

Genes (39): PPP5C SIRT1 RAD50 BARD1 SUMO1 KDM4B UBE2I KAT5 SMARCA5 RAD18 BAZ1B EYA3 MRE11 ATM RNF8 BRCA1 KDM4A RIF1 KPNA2 UBE2V2 RPS27A PIAS1 EYA1 NBN MDC1 TP53BP1 RNF168 UBE2N TRIP12 CHEK2 H2AX KAT8 PIAS4 APBB1 EYA2 MAPK8 EYA4 HERC2 SMC1A
Column: 13071_2019_3792_MOESM2_ESM.xlsx-Table_S2_DSB-DSB_proteins

Genes (67): MCM5 POLD4 RAD50 MCM3 POLK MCM2 BRIP1 EXO1 RAD51AP1 POLE3 MCM4 SIRT6 POLD1 RAD54L POLE4 BRCA2 MUS81 RAD51C RPA2 POLE2 MRE11 RTEL1 WRN RMI1 DNA2 RFC2 POLD3 POLE RFC5 CCNA1 XRCC2 NBN PALB2 RMI2 RAD51D RAD54B MCM6 PPP4C EME1 BRCA1 GEN1 NSMCE2 SMC6 RPA1 XRCC3 EME2 SMC5 SLX4 POLD2 PIF1 RFC3 RFC1 TOP3A RPA3 RAD52 RAD51 ABL1 PCNA CDK2 CCNA2 RFC4 SPIDR BLM POLH MCM7 RAD51B PPP4R2
Column: 13071_2019_3792_MOESM2_ESM.xlsx-Table_S4_HR-HR_proteins

Genes (10): TDP2 DNTT XRCC4 PNKP APTX APLF TDP1 POLM POLL LIG4
Column: 13071_2019_3792_MOESM2_ESM.xlsx-Table_S5_NHEJ-NHEJ_proteins

Genes (9): PARP2 XRCC1 PARP1 RAD50 NBN LIG1 LIG3 POLQ MRE11
Column: 13071_2019_3792_MOESM2_ESM.xlsx-Table_S6_MMEJ-MMEJ_proteins

Genes (21): POLD1 MSH3 POLD3 EXO1 RFC3 PMS2 RFC5 MLH3 PCNA MSH2 RFC1 LIG1 MLH1 MSH6 RFC2 RPA2 RPA3 RFC4 RPA1 POLD4 POLD2
Column: 13071_2019_3792_MOESM2_ESM.xlsx-Table_S7_MMR-MMR_proteins

Genes (40): RFC3 MBD4 RPA1 PCNA POLE2 MPG POLE FEN1 TDP1 APTX PNKP OGG1 HMGB1 POLE3 APEX1 RFC1 POLD2 APEX2 RFC4 POLL PARP2 XRCC1 LIG1 NEIL2 NEIL3 RPA3 RFC5 RFC2 POLE4 POLD1 TDG LIG3 POLD3 MUTYH PARP1 RPA2 UNG NEIL1 POLD4 POLB
Column: 13071_2019_3792_MOESM2_ESM.xlsx-Table_S8_BER-BER_proteins

Genes (96): POLR2A POLD3 INO80 UBA52 CUL4A XPC POLR2H COPS4 RPA2 ZNF830 CDK7 RPA3 RFC1 RBX1 INO80B UBB RPS27A CCNH COPS2 RFC3 DDB2 AQR RFC4 CETN2 LIG3 EP300 POLR2B PRPF19 POLE3 UBE2N UBE2V2 XPA POLE4 XRCC1 ACTL6A POLR2C INO80E POLE ACTR8 HMGN1 PIAS1 PIAS3 POLR2E POLR2I TCEA1 XAB2 UBE2I INO80D POLK ACTR5 MCRS1 RNF111 COPS7A ISY1 COPS7B INO80C GTF2H5 MNAT1 RFC5 SUMO2 PCNA RPA1 PPIE POLR2D POLR2K ERCC1 POLR2L DDB1 POLD1 SUMO1 CHD1L NFRKB TFPT ELL POLR2G POLR2F POLD2 POLD4 RUVBL1 POLR2J COPS5 YY1 COPS8 UVSSA PARP1 COPS3 GPS1 SUMO3 POLE2 USP45 RAD23B PARP2 USP7 LIG1 RFC2 COPS6
Column: 13071_2019_3792_MOESM2_ESM.xlsx-Table_S9_NER-NER_proteins

Genes (6): MGMT ALKBH3 ALKBH2 CRY1 CPD CRY2
Column: 13071_2019_3792_MOESM2_ESM.xlsx-Table_S10_direct_repair-Direct_repair_proteins

Paper: PMC6849265
